Paper: PMC11314389
Gene lists read by software from the paper's tables and supplementary files (Rummagene). Names were converted to human gene symbols, whatever the organism studied; row order is not kept.

Column: molecules-29-03694.nxml-Table_3-Serine_Hydrolases
Genes (6): DDHD2 PLA2G7 TPP2 LIPE ABHD12 ABHD16A

Column: molecules-29-03694.nxml-Table_4-Receptors
Genes (13): ABHD12 GDPD2 LPAR3 CNR1 ABHD16A GPR55 TRPV1 MGLL ABHD6 GPR34 PNLIPRP2 FAAH CNR2
